Gene lists read by software from the paper's tables and supplementary files (Rummagene). Names were converted to human gene symbols, whatever the organism studied; row order is not kept.

Genes (6): CYRIB RPL10 RPL26 RPL27 RPL28 RPL29
Column: DataSheet_1.pdf-265-Unnamed_1
Caption: a LightCycler480 (Roche). RT-qPCR primers targeting CiGASl, CiGASs, CiGAO and CiCOS were developed ( **Supplementary Table 1**)  Click here for additional data file

Paper: PMC10324620
